Paper: PMC8948897
Gene lists read by software from the paper's tables and supplementary files (Rummagene). Names were converted to human gene symbols, whatever the organism studied; row order is not kept.

Column: plants-11-00735.nxml--Fractions
Caption: 10 fractions were obtained. The AChE inhibition of 10 TLC fractions is listed in **Table 4**  The chemical constituents of different fractions of A. variabilis extract and their corresponding effect on AChE activityF1F2F3F4F5F6F7F8F9F10Donepezeil
Genes (8): ATP5PF F10 F2 F3 F5 F7 F8 F9
